Source: Rummagene, which extracts columns of genes from supplementary tables. Genes are given as human symbols even where the study used another organism, and not in the table's order.

Genes (25): ATM, BRCA1, BRCA2, CADM1, CD44, CDH13, CDKN2A, CHFR, ESR1, GATA5, GSTP1, MGMT, MSH6, PAX5, PAX6, PTEN, PYCARD, RARB, RB1, STK11, THBS1, TP53, TP73, VHL, WT1
Column: bcr3220.nxml--Gene
Caption: tumor areas were identified on H & E-stained slides and corresponding areas (at least **1**)  Genes in the MS-MLPA kit and frequencies of promoter hypermethylation in male breast cancer patientsMSH6WT1PAX5CDH13GATA5PAX6GSTP1THBS1BRCA2CD44TP73TP53ESR1CADM1MGMTSTK11RARBPTENPYCARDRB1BRCA1CDKN2AVHLATMCHFR

Paper: PMC3680933
